Source: Rummagene, which extracts columns of genes from supplementary tables. Genes are given as human symbols even where the study used another organism, and not in the table's order.

Genes (14): GAPDH, MYH2, PPARGC1A, PLIN3, MYH1, LIPE, CD36, CYC1, CPT1B, PLIN2, PNPLA2, RPLP0, PDK4, MYH7
Column: pone.0119556.s002.pdf-0-Gene
Caption: Germany. Forward and reverse primers used at concentration of 30 μM are presented in **S1 Table**  Primer sequences used in real time RT-PCR.(PDF)  Click here for additional data file

Paper: PMC4366103
